Gene lists read by software from the paper's tables and supplementary files (Rummagene). Names were converted to human gene symbols, whatever the organism studied; row order is not kept.

Genes (7): DNAAF2, DRC1, DNAH5, ODAD2, NME8, SPAG1, CCDC39
Column: 41439_2024_298_MOESM1_ESM.docx-0-Unnamed_0

Genes (7): ZMYND10, CCDC40, RSPH1, DNAAF4, CFAP298, DNAAF3, DNAH8
Column: 41439_2024_298_MOESM1_ESM.docx-0-Unnamed_1

Genes (6): HYDIN, DNAAF19, DNAAF5, RSPH3, DNAI1, DRC2
Column: 41439_2024_298_MOESM1_ESM.docx-0-Unnamed_2

Genes (6): DNAI2, RSPH4A, ODAD1, DNAAF11, CCNO, DNAH1
Column: 41439_2024_298_MOESM1_ESM.docx-0-Unnamed_3

Genes (6): DNAH11, DNAL1, MCIDAS, ODAD3, DNAAF1, RSPH9
Column: 41439_2024_298_MOESM1_ESM.docx-0-Unnamed_4

Paper: PMC11582709
